Paper: PMC9349538
Source: Rummagene, which extracts columns of genes from supplementary tables. Genes are given as human symbols even where the study used another organism, and not in the table's order.

Column: CPT-112-882-s001.docx-0-Unnamed_0; CPT-112-882-s001.docx-0-Zhao_32_et_al
Genes (11): IL17A IL27 IL10 CXCL10 IL2 IL6 IL1A IL4 IL13 IL5 CCL2
